Gene lists read by software from the paper's tables and supplementary files (Rummagene). Names were converted to human gene symbols, whatever the organism studied; row order is not kept.

Genes (1044): MALL, GBP5, DUSP5, KLRC1, CLDN4, TNFRSF18, SHD, CLPTM1L, SIGLEC6, CD52, SEC61G, LCP2, CD34, MCM3, RPS15, PCNA, NRARP, DNMT1, AHNAK, HMGB2, DUT, RPS10, RORA, CALM1, MRPS24, C12orf75, RPLP1, RPS18, S100A6, COL1A1, GZMM, RAB32, PTPRB, IL4I1, SLC38A1, NR2F2, SLC26A2, KCTD12, PLXDC2, ZBTB18, TMSB10, FN1, H2AX, CLDN7, HCAR2, BACE2, C1QA, RND3, ALOX5AP, SOD1, SPRR2D, JSRP1, LGMN, FOSB, CIB2, CCL4L2, GZMA, HDLBP, CLSPN, CXCL6, SYNGR2, RPS20, CD96, MAL2, DERL3, HSP90B1, PACSIN1, PRC1, LAMP3, VIM, EGR3, RPL9, CD74, GPX4, HMGB1, MARCO, CENPF, SPCS3, CMTM2, HMGN2, PLAUR, NIBAN2, CNFN, NNMT, TNFRSF13C, PLAAT4, NDST2, CLEC4A, PTP4A3, BCL11A, MT1M, STMN1, RRBP1, FLNB, IL1RN, CALR, LAMC2, EEF1G, RPL19, IFITM2, COL6A2, ANP32E, ANKRD28, DNASE1L3, PPIF, CD83, CLIC2, ID1, RAMP3, IFI30, SPRR2A, TRAF4, BATF, CLDN5, TAMALIN, TXN, KNL1, C1R, ARHGAP18, MALT1, SAT1, LEPROTL1, CALM3, TPX2, S100P, TUBA1A, RPS8, MMP19, S100A4, H2AC16, TWIST1, PKIB, NBN, SELENOS, INSR, IKZF3, GRAP2, TYMS, SELE, RPS27, SEPTIN7, ERLEC1, HCST, ITM2A, CD63, KLRG1, MT1G, H4C3, RPL7, ABHD15, ATP5MC3, NME2, RPLP2, PRF1, SERPINB2, PTPN1, CXCL1, CBX3, NKG7, DAB2, DYNLL1, RAB13, GPR157, UPK3BL1, LSM5, MT1X, ATP6V0A2, FBLN1, UGCG, CKS1B, CD9, EEF1B2, PI3, NUDT1, RPS25, IL7R, TXNDC11, APOD, SDC1, MPEG1, OLR1, WWTR1, EREG, CLDN1, HLA-DRB5, HSPA1A, LYAR, CDK1, CEACAM6, LAG3, LMO4, DBI, CST7, TCF4, MT-CO2, HLA-DPA1, SEMA7A, ITGA2B, TNFRSF13B, GATA2, HPGD, NME1, PLD4, UNC93B1, PRCP, RDH10, CSF1, CCL3, SYTL3, TMPRSS11E, DNAJC9, TNFAIP6, KLK6, KLF4, MRPL51, DLGAP5, GCSAML, BLNK, GPR183, RAB27B, N4BP2L1, CXCL8, VWF, COTL1, FBN1, HM13, CLEC5A, GTSE1, GCA, DDOST, SLPI, HDC, RPL12, PTGDS, CCND2, CTSD, KRT23, APOBEC3A, C1QB, SSR4, SLC16A10, PALM2AKAP2, BTK, ATAD2, DCK, TNFRSF4, CLN8, CD86, ZWINT, PIP4K2A, PLEK, GBP1, TPSB2, PDE4B, S100A16, CDKN1A, DEFB4A, RGS1, MARCKS, MYBL2, POU2F2, GSTP1, CXCL3, COL3A1, SNRPF, NASP, PDCD4, PBX1, RPS29, MAF, FYN, RPL10A, SOX18, IFIT3, RPL24, LY86, CBX5, TMPRSS11D, DEK, ALDH1A1, HTRA1, MTDH, TRIB1, CAVIN3, HERPUD1, C1QC, ASAH1, RPS4X, MS4A2, CDH5, CLEC2D, THBS1, CLEC10A, HLA-DQA1, H2AC20, LMNA, ETV3, SPINT2, TP53INP1, DCN, ADAM15, S100A2, CTSZ, PRKX, LILRB4, VAMP8, CD1E, HLA-DRA, TIGIT, FKBP1A, CSTA, APP, RAB25, CYSTM1, CD38, SNRPD1, A2M, ZBTB10, PTTG1, RANBP1, MT-ND3, RARRES2, LITAF, YWHAH, CCRL2, HELLS, CXCL13, CXCL5, HOPX, FGL2, TCL1A, LAMB1, SIDT1, RPS27A, APOBEC3G, THY1, EZH2, CSF1R, RPS14, SOD2, SPIB, ARL4C, RPL5, HBEGF, SRSF7, SMPD3, THBS2, RAN, CTSS, CD14, KLRB1, OPN3, FCGR3B, RPS23, KIT, HLA-DPB1, TC2N, FCGR3A, IVNS1ABP, KLRK1, IFI27, SMC4, SACK1A, MKI67, EAF2, CCDC50, SMC2, RAMP2, GNG11, H2AZ1, SPCS2, RHEX, RNASE6, SEL1L3, COXFA4L2, PCDH17, TMPO, NDFIP2, PIK3R1, CD2, EPAS1, TXNDC5, ITGA6, CLDND1, TOP2A, PHACTR1, ANXA1, RPL21, TPM2, NUB1, RHOBTB3, ADAMTS9, CARHSP1, IL1B, HLA-DMA, EHF, ID2, FFAR2, TPD52, PKP4, C5AR1, RPS7, DIO2, ADCYAP1, H2AC11, ATF3, CRIP1, SCN9A, NR4A1, RPL37A, TK1, RPL8, OSM, GREM1, ARHGAP29, SLC18A2, C11orf96, CD2AP, KLK7, LGALS2, LMO7, COBLL1, TSC22D1, COL6A3, MS4A7, ACKR1, TYMP, KLK10, GRN, CEBPB, MANF, ADM, CLEC7A, PDIA6, CRIP2, FTL, RPS3A, MAD2L1, RGS2, CD36, MT-ND2, RASSF4, ACP5, IDH3A, TMEM176B, NPDC1, RPN2, CRYAB, CLEC14A, DUSP1, SPRY1, PHF19, RPS24, SIVA1, H3C4, S100A11, KRT17, PCOLCE, IL33R, LRRC26, TNC, HMMR, LRR1, CAPG, CCL3L1, PLAC8, RPL13A, SH2D1A, DPYSL2, HNRNPD, FXYD5, TENT5C, ETS2, FCGR2B, MS4A6A, CCL5, TMEM154, LAMP5, RPL6, IFNG, SOX4, CST6, HSPB1, CRTAM, CRELD2, HPGDS, KRT16, NEK8, SPOCK2, RPS4Y1, POSTN, RPS19, TRAM1, RPL35, H1-10, CD37, TUBA4A, LIF, CD3G, MT-CO1, MT1E, APOC1, SELP, UBE2C, ATP1B3, TNFRSF17, WDFY4, LILRA4, SMIM14, SMC3, PRDX4, ST6GAL1, IGFBP7, INHBA, CTSK, IL2RA, TLR2, VWA5A, IRF4, PCLAF, CLIC3, CYB561A3, CSF2RA, GPNMB, PSAP, ALDH2, PHPT1, SELENOM, PRSS23, MMP2, CD3D, BCL2A1, AHR, ARHGEF6, CALD1, S100A10, COL5A2, VPREB3, FCN1, FCGR2A, PDZK1IP1, CD24, SRM, H2AZ2, HEPHL1, OSTC, ITGB2, HYAL2, VCAN, PTMS, SPCS1, PEA15, CTSH, GSTO1, PDIA4, SNRPB, ITGA2, FCRL5, CCL17, RNASE1, CTLA4, JUP, NFIB, BIRC5, RPS6, TIMP1, PRG2, COL1A2, PLPP5, EGLN3, GLUL, CDH11, LDLRAD4, H1-2, PTPN22, S100A8, SCEL, COX5A, CCDC85B, IDH2, LSM4, RCN3, GIMAP7, MATK, XCL2, CMC1, LYN, ARID5B, SERPINF1, KRT6B, SEL1L, RALA, COL12A1, EVL, LMAN1, SDF2L1, MS4A1, DUSP6, H1-5, AREG, KRT6A, PRDM1, MMP1, ATP5MC1, CCL4, ACAP1, PTCRA, NRP1, FSTL1, PPA1, POLB, NAMPT, INPP4A, TGFBI, S100A14, ZNF706, ITGA1, TUBB, TMSB4X, DERL1, BMP2K, NDRG2, PLXND1, RPL36, NPC2, C1S, SCT, RAI14, MDK, RPL7A, SLC25A5, CCDC88A, IGFBP4, BGN, LST1, CPA3, MYDGF, ID3, APOE, POU2AF1, CEP55, LY75, LTB, RPL22, GZMB, RPL37, RPL36A, MSR1, ACTB, AQP1, EGR1, SULF1, TAGLN, HEG1, SLFN5, PPIB, SH2B3, RACK1, WNT5A, MZT2A, RRM2, CYBB, LAT, LGALS1, CMA1, RGS13, RPL32, PPIA, FBP1, AEBP1, IFIT2, H3C2, RPS5, NUCB2, LEO1, SMYD3, PSIP1, RCN1, SLC25A37, CD79A, RPL30, CD69, G0S2, SFRP2, KRTCAP2, EZR, CCDC80, SEPTIN2, KRT14, RHCG, GNLY, CTSL, GPRC5A, SRGN, PPP2R5C, HLA-DQB1, COL5A1, COL15A1, LGALS7B, ZFP36L2, ICAM1, FNDC3B, TNFRSF6B, PDE4D, IL1R2, DDX60L, ITGB1, CCN2, CXCR3, RGCC, REL, LDHB, F3, GAS1, PTMA, CD1C, XBP1, HLA-DQA2, FKBP11, GPR171, IGFBP5, RUNX2, MGST2, SERPINA1, F13A1, CCL2, ITM2C, PLAT, ZFAT, FCHSD2, CD79B, TDO2, RPA3, RPS11, PIM2, GJA1, CBFA2T3, HVCN1, HCAR3, RAMP1, SLCO2A1, SERPING1, MRC1, KIF20B, TMEM208, EMP1, GZMH, IL32, JCHAIN, MBOAT7, FXYD3, CST3, APLNR, RPL35A, COL4A2, LRG1, ELF3, SEPHS1, TMEM176A, ADGRL4, ANXA2, EGFL7, TNFAIP2, NUSAP1, PALMD, SPARCL1, NSMCE1, ACSL4, FABP5, PAX5, MAOB, HSPA5, UBB, CTTNBP2, NCOR2, CNOT6L, IGSF6, CCL22, SPP1, KRT7, MYL9, CD7, TIMP2, CLU, AFF3, MGP, KLRD1, SWAP70, GSN, RGS10, SERPINB9, RPL10, PDGFRB, TSPAN13, MXD1, RPL27, RPL11, MZT2B, TBC1D4, ECSCR, HNRNPR, IL2RB, GJB2, NUCKS1, CXCL2, RPL3, FILIP1L, ICOS, DSG3, RPL28, CPVL, IDO1, CDKN3, TM4SF1, LCN2, MAP1A, LUM, CD99, IL3RA, RPS21, PTGS2, CAV1, LAPTM4A, COL4A1, CLNK, MMP9, COXFA4L3, ELK3, KDR, RABAC1, SERPINH1, SFN, KIF11, ADIRF, RPS16, COL18A1, ANXA5, ITGB8, ANTXR1, CLEC4E, S100A13, SAMD3, DSC2, RNF19A, PPP1R14A, CCL20, CALCRL, SOCS1, TFRC, MTUS1, CD8B, EMB, RPL18, IL1RAP, KLF5, CAMK2N1, RPL14, NCCRP1, CSTB, MARCKSL1, RPSA, EMCN, CIITA, TM4SF18, CD3E, GPR65, PTGS1, AKAP12, ADAMTS1, PRSS22, RPL15, FPR2, RPL39, TUBA1B, ALG5, KRT19, ETS1, TXNDC15, PA2G4, RGS16, RPS12, SPATS2, SLC45A3, KRT5, GZMK, RALGPS2, CD68, SEC11C, TFPI, RPL34, CD247, RPL17, DUSP2, RASD1, TPSAB1, SARAF, AQP9, CSF3R, ADCY4, CLEC4C, LCK, RPL13, FPR1, EPB41L3, COL6A1, TACSTD2, LTC4S, CTSW, DEFB1, HNRNPAB, PDLIM1, CTSG, CXCR2, MNDA, MMP10, FOXP1, S100A7, S100A9, DSP, S100B, RPL23A, PKIG, SPARC, CD163, PRDX6, PMEPA1, HLA-DMB, PYHIN1, RPL18A, RUNX3, BANK1, FCER1A, IRF8, RNF149, CHAF1A, RUBCN, CAVIN1, EEF1A1, FAP, SELENOW, PRDX1, RPL29, MAFB, CEMIP2, RPS15A, FPR3, NR4A3, ANP32A, GK, KRT13, ENG, CALU, CRCT1, SLC15A4, ANP32B, MT-ATP6, AP2S1, GDI2, MZB1, VWA1, BCL11B, USP1, ALDH1A3, MT2A, PDGFRA, DNAJC1, NCF2, CTSV, INSIG1, CTHRC1, KDELR2, ACTA2, NOPCHAP1, PKP1, CCN1, SDCBP, FSCN1, PLVAP, CD8A, TPM1, ASPM, HLA-DRB1, DSTN, CD59, KATNBL1, PECAM1, PRRX1, CIBAR2, RPLP0, C6orf132, RPL27A, KRT15, BCL7A, LAMA4, DNAAF1, SSR3, STK17A, RPS13, RPS2, MEF2C, CDYL, TLR4, NABP1, SPRR1B, SPTBN1, PERP, SRPRB, BMPR2, CAVIN2, PLAAT3, SPRR3, RPL26, C19orf33, LYZ, HSPG2, RPS6KA4, MOB1B, SYNE2, FDX1, H1-4, NFIA, CCL14, RPS3, KDELR1, MT-CO3, BASP1, SEC61B, CTSB, PHEX, JUN, HS3ST1, NIBAN3, NRP2, UTS2, CENPE, FTH1, GAS6, PELI1, TMED9, TREM1, UBE2J1, CCR7, CENPM, H1-3
Column: mmc2.xlsx-Supplementary_Table_1-Supplementary_Table_1_The_top_100_marker_genes_of_the_different_cell_subsets

Paper: PMC12013128
